Source: Rummagene, which extracts columns of genes from supplementary tables. Genes are given as human symbols even where the study used another organism, and not in the table's order.

Genes (495): REXO1, SDK1, NOC2L, PPP6R1, BANF2, MEIS2, GLI2, TMEM86B, KCNQ1, MXD3, PTPRU, PRAG1, TBC1D16, EBF1, FBRSL1, SEPTIN9, MAL, C1QTNF1, DCLK2, SCYL1, LBP, ACSM1, MYT1L, FGA, DLGAP1, XYLT1, ARL15, CMIP, SIGIRR, TTLL12, LRRC32, ESR1, FGF18, CUX2, HEXD, GDF6, SHMT2, FASN, GATA4, WWP2, NHERF2, PLXND1, INSR, PCOLCE, NECAB2, PSMA1, OAZ2, SLC7A9, FOS, TM6SF1, HPD, MKI67, MORN1, FARP1, OBSCN, MAB21L2, RXRA, ENDOD1, RAB40B, SLC16A13, SIM1, CCDC27, SLC9A3, FLT1, CDC42EP4, CFAP77, INHBA, IFT140, PMEPA1, SACK1C, ONECUT1, DLC1, EPN2, GATA6, C8orf58, WDR18, MYO18A, CHID1, LRGUK, TMTC2, PLIN1, FAM20C, IFNL4, ADM, PACS2, PYCR2, PTF1A, EXOC3L4, VAC14, MPST, ZFPM1, CASZ1, PSMC4, DAB2IP, LIME1, C19orf44, SPTBN5, WWP1, CYP2C8, ARAP3, SNAI1, TBCD, ADAMTS2, TBC1D1, COX4I1, MGRN1, PDX1, PROZ, FGFR4, RAC3, ADORA1, PHF13, NOS3, SVIL, MASP2, SPATA20, IQCE, PROC, ACACB, SNCAIP, ZNF395, EMP3, FOXA1, SCTR, FYN, NR5A2, GRAMD1B, ZNF114, B3GNT7, EEPD1, CAPN15, RARA, SORCS2, ISL2, RNF220, SMG6, GSX2, PRODH2, PLEKHG5, POLE, TPD52L1, DPYSL2, TRIM36, ANO6, CAMKK2, CLMB, PEMT, FBXW8, MUC5B, NAIF1, ADAM33, ERICH1, AGMAT, MICAL3, AGXT, MNX1, CFLAR, OSBPL2, DNAJC22, ATAD3A, SLC25A42, SHANK3, MGAT4B, TRAF7, SOX9, SLC15A1, ARMC2, SERPINA4, IP6K1, PFKL, FGFR2, DLL4, SPG7, GRAMD4, LSP1, CYP4F2, THOP1, ENG, GNRH2, SOX7, KIRREL3, WNT11, IL22RA1, ATG7, TH, KLHDC4, EPHA1, ZDHHC14, GRAMD1A, F12, BANP, BIN3, PRDM8, MAB21L4, CASKIN2, RFXANK, TSC2, RBP5, PRR12, TOP1MT, NOTCH1, PIP5K1C, MAD1L1, ROBO4, SOX18, HK1, PALM2AKAP2, SYT6, INPP5A, LMF1, CHLSN, SYT8, UVSSA, TRAP1, EBF3, WNT7B, ITIH2, C2CD4C, DYNC2I1, RBP1, DNLZ, ARMC5, SLC27A5, HPN, MFAP2, WNT5A, BARHL2, LRCOL1, FGFR3, PIEZO1, SLC2A7, AGO2, FBXW5, COL5A1, CDK9, ACCSL, TSPAN9, GPC1, SELENOO, INS-IGF2, SLC6A9, MB21D2, SH3PXD2A, GSE1, PPFIA1, CLDN14, CXADR, GDF15, PEPD, SLC10A1, GSC, CBFA2T3, CDH23, ADRM1, SLC44A2, TBC1D22A, RBBP8NL, ACTN1, VAV2, ABTB3, MGMT, COL6A3, NCOR2, BCL11A, FUOM, IRF2BP1, EIF5, PRDM16, EXOC3L2, SHH, ABCG8, EXD3, PCGF3, RAB4A, DMGDH, NGFR, MAP2K5, CPN2, TFR2, RBP4, SP3, EFNB1, TBX20, SLC46A3, KAZALD1, CLU, CCDC93, TBX10, BIN1, PRMT2IP, CACNA1H, PASK, GCAT, FZD4, PFKFB3, PPP1R3G, MST1R, NKX6-1, CAPN1, LBX2, KDM4B, NEURL3, DCAF4, VMO1, NIPA1, WDR91, CARS2, NOTUM, ONECUT2, NFIC, COL1A1, B3GALT1, THPO, ACP2, BCL3, COBL, EPPK1, MAST3, F7, DOCK6, CYBA, AGT, LRFN4, IQSEC1, MMP15, SLC16A3, MEX3A, PRDM6, ACSL1, GMDS, C8G, ARSB, GCK, FAAP100, BLCAP, CENPT, SSU72, ARRDC2, CLXN, CTBP1, CYTH1, ZC3H10, VEGFA, EFCAB6, KIAA1549L, SLC6A19, ANKRD33, ATAD3C, FLT4, HPCAL1, NGF, SFRP5, PIAS4, GET4, CAVIN3, TEF, SOWAHB, PLXNB2, GLTPD2, MYMK, STARD10, ARHGEF16, MPG, AHSG, SNX29, PRKAG2, FRAS1, SMYD4, PEX10, STEAP3, CAPZB, SQSTM1, TRIM66, LRRC3, BCL2L11, GFRA3, HPSE2, PDE9A, BDH1, NLRP6, SH3RF3, SMAD3, CDX2, ZFHX3, ACSF2, CHRD, MAPK3, ATP2A2, CUEDC1, MIDN, PRKAR1B, TMEM250, GJB1, XXYLT1, KCNK5, S1PR1, TIAM1, JCAD, HDGFL1, B4GALT7, CYP4F3, TNNI2, ACTRT2, CBLC, FNDC1, KLF15, ABCG5, KDM8, MMRN2, TTPAL, ITGB2, DIP2C, KANK2, SS18L1, RASA3, PODXL, ZNF358, HAND2, ZNF7, ZBTB38, MSRB1, RAB40C, CALHM2, ZDHHC1, CRCP, ZBED2, SORBS2, CA9, SNED1, C1QTNF8, MKNK2, DEAF1, MAMDC4, NACC2, GALNT2, EEFSEC, COL18A1, CTSD, SLC7A10, ALKBH4, RPTOR, ZFYVE28, HSD17B1, CASP2, MBP, LRP5, RPS6KA2, TNK2, TCF7L2, KLHL25, USP2, CD248, KIAA0232, KANK3, PTK2B, DACT2, MITF, CYP26C1, CAPN2, ARHGEF1, OCA2, TAFA5, IRAG1, OSBPL10, PLEKHD1, TIMP2, DNAJC1, NFKBIB, GLB1L2, RTN4R, MED13, GDF5, FAM53A, ZGPAT, DNHD1, FOXS1, ZNF611, CYP2E1, EFNA2, GIT1, GRIN2D, ACY1, SLC25A25, NCR2, C1orf198, C16orf95, TMEM51, ADAP1, TMPRSS6, TLE2, BRD3, SPRING1, ZNF423, VPS37B, SH3BP2
Column: 41467_2025_60507_MOESM3_ESM.xlsx-Supplementary_Data_3-Unnamed_14

Genes (141): AFAP1L2, TOP1MT, USP25, KAZN, SHKBP1, ALDH2, SGIP1, ERICH1, LRRC32, MSRA, IGFBP3, NRP1, RXRA, IRX4, ANKRD11, ARID5B, GALNT11, PRKCH, GOLGA3, DIABLO, GREB1, CARD11, KDM4B, AGPAT3, RHOBTB1, SPI1, GRK2, LAG3, LIPA, MAD1L1, LRPAP1, NMUR1, TAGAP, SLC6A19, ARHGEF7, TCF7, YAF2, PRKCZ, BAHCC1, SERP2, BIN2, AKIRIN1, VSTM2L, FOXN3, RGS3, ACAP1, HDAC4, ATG5, HEXD, PTX4, CD247, PTDSS2, SLC9D1, OLIG2, MOB3A, ZFP36L2, SHCBP1L, MADD, CD79A, NCOR2, RASA3, GRK6, RAB11FIP1, ASF1B, SH3YL1, TRPM2, MAFK, AMZ1, S1PR4, GPR12, SH3TC1, CTSB, TBC1D14, AGO2, INSIG1, COLEC11, CIAO1, MYEOV, FERMT3, IL23A, NINJ2, TMEM266, MAP2K6, SPN, TFDP1, IRF5, TMEM181, PPAN-P2RY11, TRIM29, DIP2C, SUCLG2, FNDC3B, PRSS38, CXCR6, ANKFY1, PITPNM2, PNKD, RRAGA, NRROS, BRF1, GRAMD2B, XKR4, PAOX, ZMIZ1, GSE1, PHYH, DUSP1, GPD1L, FHIT, UBE2E1, MRPL36, LMTK1, FAM78A, EPHB1, RFLNB, COLQ, SPIRE2, PCDH8, RBM33, PRAM1, SALL4, CHN2, WDR45B, CLN5, KCNMA1, RNF38, ZBP1, SHANK3, LAT, AIP, KCNG2, IGSF6, C11orf21, COL15A1, M6PR, CCR8, PRDM8, GATA3, NKG7, EXT1, SASH3
Column: 41467_2025_60507_MOESM3_ESM.xlsx-Supplementary_Data_7-Unnamed_14

Paper: PMC12174327
